Paper: PMC3926810
Source: Rummagene, which extracts columns of genes from supplementary tables. Genes are given as human symbols even where the study used another organism, and not in the table's order.

Column: v1.xml-Table_1-Disease_Genes
Genes (28): WAS G6PC3 RPS26 FANCD2 RPS19 FANCF GFI1 FANCB RPS17 SLX4 RPS7 FANCM FANCL TINF2 RAD51C SBDS RPS24 FANCI HAX1 RPS10 FANCC RPL5 RPL11 FANCE CSF3R TERT FANCA DKC1
